Paper: PMC8523246
Gene lists read by software from the paper's tables and supplementary files (Rummagene). Names were converted to human gene symbols, whatever the organism studied; row order is not kept.

Column: ECAM2021-7697785.nxml--Gene_name
Caption: As shown in **Table 1**  Core targets of Chansu injectionAKT2GRB2EGFRCCNA2RXRBRARASTAT1PPARGESR1SRCNOS3IL2PPARAMMP2MDM2CASP3
Genes (16): AKT2, CASP3, CCNA2, EGFR, ESR1, GRB2, IL2, MDM2, MMP2, NOS3, PPARA, PPARG, RARA, RXRB, SRC, STAT1

Column: 7697785.f1.docx-0-Node2; 7697785.f1.docx-0-Bufalin; 7697785.f1.docx-0-Cinobufagin; 7697785.f1.docx-0-Resibufogenin
Caption: Supplementary Table 1. Detailed data of association and attribution of genes, ingredients, medicine, and diseases in Figure 4  Click here for additional data file
Genes (77): ACADM, AKT2, APOA2, BACE1, BMP2, BST1, CASP1, CASP3, CASP7, CCNA2, CDK6, CMA1, DAPK1, DCK, DPEP1, DPP4, EGFR, EPHB4, ERBB4, ESR1, FABP4, FABP5, FABP6, FABP7, FGFR1, GRB2, GSTM1, GSTM2, GSTP1, GSTT2, HCK, HINT1, IL2, JAK2, JAK3, KIF11, KIT, LCK, MDM2, MMP12, MMP13, MMP2, MMP3, MMP8, NOS3, NQO1, NR1H2, NR1H3, NR1H4, NR1I2, NR1I3, OAT, PADI4, PDE3B, PDE4B, PDE4D, PDE5A, PDK2, PDPK1, PNMT, PPARA, PPARG, RARA, RARB, RARG, RORA, RXRB, SETD7, SHBG, SRC, STAT1, STS, TGFB2, TGM3, THRB, VDR, ZAP70
